Gene lists read by software from the paper's tables and supplementary files (Rummagene). Names were converted to human gene symbols, whatever the organism studied; row order is not kept.

Genes (7): ERBB2, CDKN2A, FGFR3, GATA3, EGFR, RB1, KRT5
Column: blc-4-blc180176.nxml--Marker
Caption: Dilutions of primary antibodies along with catalog numbers and vendors are presented in **Table 1**  Antibodies with dilutions, vendors, evaluation, relevance, and literature referencesCK5Cyclin D1E-cadherinEGFRFGFR3GATA3HER2P16P63P-CadherinRB1

Paper: PMC6087434
